Paper: PMC4661973
Gene lists read by software from the paper's tables and supplementary files (Rummagene). Names were converted to human gene symbols, whatever the organism studied; row order is not kept.

Column: 13040_2015_71_MOESM2_ESM.csv--gene_name
Genes (406): ABCA1, ABCB1, ABCB4, ABCB9, ABCC6, ABCG5, ABCG8, ADH1A, ADORA1, ADORA2A, AFP, AGER, AGT, AHCTF1, AICDA, ALOX12, AMACR, AMH, ANGPT1, APOBEC2, APOC3, APOD, APOE, APP, AQP4, AR, ARFRP1, ART1, ASPH, ASS1, ATP1A2, B2M, BACE1, BAX, BCL2, BCL2A1, BCL2L1, BCL2L10, BCL2L11, BCL3, BDKRB1, BDNF, BGN, BIRC2, BLNK, BMI1, BMP2, BMP4, BNIP3, BRCA2, BTK, C2CD4A, C3, C4A, C4BPA, CALCB, CASP4, CAV1, CCL1, CCL11, CCL17, CCL19, CCL2, CCL20, CCL22, CCL28, CCL7, CCND1, CCND2, CCND3, CCR5, CCR7, CD209, CD274, CD38, CD3G, CD40, CD40LG, CD44, CD48, CD69, CD74, CD80, CD83, CD86, CDKN1A, CDX1, CEBPD, CFB, CFLAR, CHI3L1, CLDN2, COL1A2, CR2, CREB3, CRP, CSF1, CSF2, CSF3, CTSB, CTSL, CTSV, CXCL1, CXCL10, CXCL11, CXCL2, CXCL3, CXCL5, CXCL6, CXCL8, CXCL9, CXCR1, CXCR2, CXCR5, CYP19A1, CYP27B1, CYP2E1, CYP7B1, DCTN4, DEFB4A, DIO2, DMP1, DNASE1L2, DPYD, DUSP1, E2F3, EBI3, EDN1, EGFR, EGR1, ELF3, ENG, ENO2, EPHA1, EPO, ERBB2, ERVW-1, F11R, F3, F8, FABP6, FAS, FASLG, FCER2, FCGRT, FGF8, FN1, FOS, FSTL3, FTH1, G6PC1, G6PD, GAD1, GADD45B, GATA3, GBP1, GCLC, GCLM, GCNT1, GJB1, GNAI2, GNRH2, GRIN1, GRIN2A, GRM2, GSTP1, GUCY1A2, GZMB, HAMP, HAS1, HBE1, HBZ, HGF, HIF1A, HLA-B, HLA-G, HMGN1, HMOX1, HOXA9, HPSE, HSD11B2, HSD17B8, HSP90AA1, ICAM1, ICOS, IDO1, IER2, IER3, IFI44L, IFNB1, IFNG, IGFBP2, IL10, IL11, IL12A, IL12B, IL13, IL15, IL15RA, IL17A, IL1A, IL1B, IL1RN, IL2, IL23A, IL27, IL2RA, IL32, IL6, IL9, INHBA, IRF1, IRF2, IRF4, IRF7, JUNB, KCNK5, KCNN2, KISS1, KITLG, KLF10, KLK3, KRT15, KRT3, KRT5, KRT6B, LAMB2, LAMC2, LBP, LCN2, LEF1, LGALS3, LIPG, LTA, LTB, LTF, LYZ, MADCAM1, MAP4K1, MBP, MDK, MMP1, MMP3, MMP8, MMP9, MT3, MTHFR, MX1, MYB, MYC, MYLK, MYOZ1, NCAM1, NFKB1, NFKB2, NFKBIA, NFKBIE, NFKBIZ, NGF, NLRP2, NOD2, NOS1, NOS2, NOX1, NPY1R, NQO1, NR3C1, NR4A2, NUAK2, OLR1, OPN1SW, OPRD1, OPRM1, ORM1, OXTR, PAFAH2, PAX8, PDE7A, PDGFB, PDYN, PENK, PGK1, PGLYRP1, PGR, PI3, PIGF, PIK3AP1, PIK3CA, PIM1, PLA2G4A, PLAU, PLCD1, PLK3, POMC, PPARGC1B, PPP5C, PRF1, PRKACA, PRKCD, PRL, PSMA2, PSMB9, PSME1, PSME2, PTAFR, PTEN, PTGDS, PTGES, PTGIS, PTGS2, PTHLH, PTPN1, PTPN13, PTS, PTX3, PYCARD, RACK1, RAG1, RAG2, RBBP4, REL, RELB, REV3L, RIPK2, S100A10, S100A4, S100A6, SAA1, SAA2, SAT1, SCNN1A, SDC4, SELE, SELENOS, SELP, SERPINA1, SERPINB1, SERPINE1, SERPINE2, SH3BGRL, SKP2, SLC11A2, SLC16A1, SLC2A5, SLC6A6, SNAI1, SOD1, SOD2, SOX9, SPATA19, SPI1, SPP1, ST6GAL1, ST8SIA1, STAT5A, SUPV3L1, TACR1, TAP1, TAPBP, TERT, TF, TFEC, TFF3, TFPI2, TGM1, TGM2, THBS1, THBS2, TIFA, TLR2, TLR9, TNC, TNF, TNFAIP2, TNFAIP3, TNFRSF1B, TNFRSF21, TNFRSF4, TNFRSF9, TNFSF10, TNFSF13B, TNFSF15, TNIP1, TNIP3, TP53, TPMT, TRAF1, TRAF2, TREM1, TRPC1, TWIST1, UBE2M, UCP2, UGGT1, UPK1B, UPP1, VCAM1, VEGFC, VIM, VPS53, WNT10B, WT1, XDH, XIAP, YY1, ZNF366
